Source: Rummagene, which extracts columns of genes from supplementary tables. Genes are given as human symbols even where the study used another organism, and not in the table's order.

Genes (149): ABCA6, ACTB, ADCY7, AGTRAP, ARC, ARHGAP19, ARL6IP1, ATP5F1B, AUNIP, AZIN1, BCAP31, BPGM, BPNT2, BRD2, BTF3, BTG2, C1QTNF1, CALM2, CALR, CATSPERT, CDC14B, CFAP20, CHMP2A, CIITA, CIRBP, COPG2, DACT1, DDX6, EEF2, EGR1, EHD1, EIF1, EIF1AD, EIF4A2, EIF4A3, EIF4B, EIF4G2, EIF4H, EIF5, ELOVL6, ERRFI1, EZR, FEM1B, FOS, FTH1, GADD45G, GADD45GIP1, GALK1, GARIN2, GEMIN2, GLUL, GOLGA8B, GPATCH2, GRIK2, H1-0, H1-2, H1-4, H2AZ1, H2BC21, HBEGF, HEXIM1, HNRNPA1, HSP90AB1, HSPA5, IGFBPL1, IQCN, ITGB4, JMJD6, JUN, KIAA1191, KLF10, LRRC69, MAP1B, MARVELD2, MINDY1, MRFAP1L1, MT-ND1, MT-ND2, MT-ND5, NDRG2, NEFH, NEU1, NEUROD6, NGDN, NONO, NRARP, NRXN3, NUAK2, NUCLEOLIN, ODAD2, PABIR3, PANX1, PARP14, PCSK2, PDE6D, PEG10, PIGL, PIK3CB, PLAC9, PLD5, PLK3, PNP, POLG2, POTEI, PPP1R10, PPP1R21, PPP2CA, PRDX1, PRKCB, PROZ, PSME4, RASSF2, RBM22, RND1, RPL29, RPL3, RPL4, SBDS, SBSPON, SELPLG, SEMA7A, SHB, SLC2A1, SLC35D4, SLC6A4, SPDYA, SRSF2, STAC, SYT11, TFCP2, TFRC, THBS2, TIMP2, TMBIM6, TMC5, TMCC3, TMEM107, TNFSF9, TRPC6, TRPM5, TUBB4A, UBQLN2, UBXN1, VIL1, YBX1, ZFP28, ZKSCAN8, ZNF384, ZNF770
Column: mmc3.xlsx-PNCR_Day84-gene_name

Genes (163): AASDHPPT, ADPRHL1, AKAP19, ANKDD1B, APEX1, ARHGEF26, ARL6IP5, ARL9, ARRDC3, ARSG, ATP5F1B, C5, C5AR1, CALM3, CALR, CATSPERT, CCDC181, CCDC200, CCDC27, CCDC83, CD164, CDKL1, CDKL4, CDKN1B, CEP164, CFAP44, CFAP70, CFAP92, CHMP4B, CNBP, CNTFR, CNTNAP2, COL19A1, CPM, CRYBG3, CRYL1, CSMD3, DHCR24, DHCR7, DNAJA2, ECT2L, EEF1A1, EEF2, EGR1, EIF1, EIF3D, EIF4B, EOGT, ERMP1, ERN2, ESYT3, EYA4, EYS, FAM227B, FBXW12, FER1L5, FILIP1, FTH1, GAPDH, GDA, GPR160, GPT2, GRIK2, H1-4, HACD4, HEXIM2, HMGCS1, HNRNPA1, HSF5, HSP90AB1, IFTAP, IL1RAPL2, IRF7, KLHDC3, KPNA2, LRRC39, LRRC69, LSG1, LYN, MAP1LC3B2, MARCKSL1, MARVELD2, MCL1, METAP2, MRFAP1L1, MRPL43, MT-CYB, MT-ND1, NAALADL2, NACA, NALCN, NAPA, NCKIPSD, NDST3, NDST4, NEMP2, NEXN, NLRC4, NOS1, NSDHL, PAPPA, PCDHGA1, PCSK2, PDHA1, PEA15, PEG10, PES1, PKD1L1, PKD2L2, PLK2, POLR3G, PPP1R15A, PROZ, PRR16, PTMS, RAN, RBM8A, RDH13, RFPL2, RND1, RNF32, RPL11, RPL15, RPL22, RPL23A, RPL35, RPL39, RPL4, RPL5, RPL7, RPLP1, RPS24, RPS3, SC5D, SCN7A, SDS, SEPTIN3, SF3A1, SLC30A1, SLC3A1, SLIT2, SNORC, SNX31, SPDYA, SRP9, SYCP2, TBKBP1, TPM3, TRPC1, TRPC5, TRPC6, TUBB4B, TUBGCP4, TUBGCP5, TWNK, VASH2, VIL1, VSIG10L2, VSTM2B, WWC1, YWHAE, ZMAT1, ZNF626
Column: mmc3.xlsx-Neuron_Day84-gene_name

Genes (702): AASS, ABCA1, ABTB2, ACADS, ACBD7, ACRV1, ACSL1, ADAMTSL1, ADAMTSL2, ADI1, ADORA2B, AGBL3, AK3, AK8, ALAS1, ALDH3A1, ALDOA, ALKBH5, ALOX5, ALX4, AMPD1, AMY2B, ANKAR, ANKDD1A, ANKDD1B, ANKRD33B, ANKRD40, ANXA2, APOL1, APOL2, APOL5, AQP12B, ARC, ARCN1, ARF1, ARHGAP23, ARID5A, ARL5C, ASB10, ASF1B, ATAD5, ATP1A4, ATP6V0A4, ATP8B3, AUNIP, AURKC, AVIL, AZIN1, AZU1, BAAT, BAG5, BAIAP2, BARD1, BAZ2A, BCAP31, BCL2L2-PABPN1, BEND7, BIRC2, BMP3, BOLA1, BOLA3, BPNT2, BRD2, BRINP3, BSDC1, BST1, BTN3A1, C1QTNF1, C1orf115, C1orf198, C5AR1, C6orf118, C8orf44-SGK3, CACNA1S, CACNA2D4, CALM2, CALR, CANX, CAPN11, CAPN6, CAPZA1, CASP10, CASS4, CAT, CATSPERD, CCBE1, CCDC110, CCDC13, CCDC150, CCDC163, CCDC175, CCDC197, CCDC83, CCDC93, CCKAR, CCN4, CCND1, CD247, CD302, CD58, CD68, CD72, CD81, CDC23, CDC25B, CDC42BPG, CDC5L, CDCA7L, CDH7, CDH8, CDK2AP1, CDKL2, CDO1, CEBPG, CENPL, CFAP157, CFAP20, CFAP70, CFL1, CHAF1B, CHCT1, CHI3L2, CHMP2A, CHRNB4, CHST3, CIBAR2, CIMIP5, CIRBP, CIST1, CLMB, CLP1, CLTA, CMTM7, CMYA5, CNBP, CNNM4, COG3, COL16A1, COL17A1, COL21A1, COL6A1, COL6A6, COLGALT2, COMMD9, COPG2, COQ3, CPLX1, CPT2, CRBN, CRLF3, CRYBA1, CTHRC1, CTNNAL1, CTSL, CYCS, CYTH4, CZIB, DAND5, DAPK3, DCUN1D5, DDIT4, DDX25, DIPK2B, DLAT, DLL1, DNAI1, DNAI4, DNAJA1, DNAJB9, DNAJC18, DPH6, DPP8, DRAM2, DRC8, DSN1, DUOX2, DUSP1, DUSP10, DYNLL2, DYTN, E2F1, EAF1, EDA2R, EEF1AKMT1, EEF2, EFCAB8, EFCAB9, EGR1, EHD1, EHD2, EIF1, EIF1AD, EIF4A3, EIF4B, EIF5, ELF1, ELF4, EMC2, ENDOD1, ENTREP1, EOGT, ERF, ERN2, ERRFI1, ESPN, ESR1, EVPL, EZR, F10, F7, FAM133B, FAM162A, FAM162B, FAM185A, FAM227B, FAM234B, FAM237A, FAM53C, FAM81B, FAT1, FBLN5, FBXL18, FBXO22, FBXO41, FBXW12, FCN3, FEM1B, FERRY3, FGF16, FGF9, FITM2, FNDC7, FOS, FOSL2, FOXA3, FOXRED2, FRS3, FSTL1, FTH1, GABRR2, GADD45G, GADD45GIP1, GALK1, GAPDH, GAREM2, GARIN1B, GARIN5A, GAS7, GBX1, GCDH, GCK, GDF11, GDF9, GDPD1, GEMIN2, GHSR, GIMAP8, GJB7, GLB1L3, GLP2R, GLRA1, GLUL, GNAI2, GNL1, GOLT1B, GPAT2, GPATCH2, GPCPD1, GPNMB, GPR160, GPR68, GRB14, GRM2, GSTM4, H1-0, H1-2, H1-4, H2BC8, H4C5, HAP1, HBEGF, HBM, HCLS1, HERPUD1, HMCN2, HMGA1, HMGCS2, HNRNPAB, HORMAD2, HPD, HSP90AB1, HSPA1A, HSPA5, HSPA8, HSPB1, HSPB8, HSPE1, HYKK, IDH3A, IER2, IFFO2, IFIH1, IFNGR1, IFT46, IGFBPL1, IHO1, IKBKE, IL1RAPL2, IL21R, IL34, IL40, IL5RA, ILRUN, INA, IQCN, IRF4, ITGB4, ITGB5, JMJD6, JUN, KDELR2, KDM5D, KICS2, KIF17, KLF2, KLF9, KRCC1, LAMA1, LAMC2, LBH, LDHAL6A, LDLRAP1, LFNG, LGALS4, LIMS2, LIN9, LIPC, LIPH, LLGL2, LMOD1, LMOD3, LOC102724428, LRFN1, LRRC37A3, LRRC39, LRRC69, LRRC74B, LUC7L, LUC7L3, LYPD6B, MAFB, MAFF, MAGOH, MAP1LC3B, MARVELD2, MCAM, MCCC1, MCRS1, ME1, MED14, MEMO1, MEPCE, MICB, MICU2, MKRN1, MKRN3, MMRN2, MPP4, MRLN, MRNIP, MSN, MTCP1, MTFR1L, MTRFR, MTX2, MYH3, MYL3, MYLIP, MYLK, MYO5B, MYOC, MYOCOS, NABP1, NAP1L5, NASP, NCKAP5L, NCKIPSD, NDRG1, NDRG2, NDUFS3, NEB, NECAB2, NECTIN1, NEFH, NEK10, NEK11, NEK8, NELFB, NEU1, NEURL1, NEUROD6, NEUROG2, NEXN, NFATC1, NFATC2, NFIL3, NFKBIE, NFS1, NFYA, NID2, NOD1, NOTCH3, NPEPPS, NPFFR1, NPTX1, NR1D1, NSMCE4A, NTRK1, NUCLEOLIN, NYX, OAT, ORC1, OTOA, OVCH2, P4HA3, PACSIN1, PACSIN3, PANK1, PAPSS2, PAQR5, PARP12, PARP14, PARVB, PCDH8, PCSK4, PCSK9, PDE6D, PEAR1, PEG10, PGC, PHB2, PHF12, PHF13, PHF24, PIGV, PIH1D2, PIK3C3, PIM2, PIP5K1A, PIPOX, PITPNA, PKD2L2, PKM, PLA2G10, PLK2, PLK5, PLLP, PLOD2, PLVAP, PNP, POLR2J3, POLR3D, POU6F2, PPARA, PPFIBP1, PPIF, PPP1R10, PPP1R15A, PPP2CA, PRDM14, PRDM7, PRDX1, PRELID3B, PRH1, PRICKLE1, PROB1, PRODH2, PROZ, PRPSAP1, PRRT1B, PRTN3, PRX, PSRC1, PTPN12, PTPN2, PTPRE, PTRHD1, QNG1, RAB34, RAB3GAP1, RAD18, RAD23A, RAD51, RAD54L, RARB, RASA3, RASAL1, RASD1, RASL12, RBM24, RBM44, RBM45, RBPMS2, RCC1, RCN3, REELD1, REEP6, RHOB, RHOT1, RIPOR2, RNF152, RNF167, RNF19B, RNPC3, RPL10, RPL26L1, RPL3, RPS11, RPS9, RRM2B, RRP8, RSPH6A, RTCA, RTL5, S100B, SACK1A, SACM1L, SALL2, SARDH, SAXO5, SCGB1A1, SCN3A, SCRG1, SCRN1, SCUBE2, SDC1, SDS, SEH1L, SELENOF, SELPLG, SERPINE3, SERPINH1, SERTAD3, SFRP1, SGCZ, SH2D1B, SHCBP1, SIGIRR, SKP1, SLC12A3, SLC16A1, SLC16A5, SLC1A5, SLC1A7, SLC22A13, SLC22A7, SLC23A1, SLC25A16, SLC25A17, SLC25A21, SLC25A31, SLC26A6, SLC27A3, SLC2A1, SLC30A7, SLC35A2, SLC35D4, SLC38A3, SLC43A1, SLC5A11, SLC5A5, SLC6A3, SLC7A5, SLC9A1, SLC9A2, SLF2, SLITRK3, SMAD7, SMIM28, SMIM42, SMIM45, SNAI1, SNRNP40, SNX1, SOCS1, SORBS3, SORCS3, SPACA7, SPARC, SPATA24, SPDYA, SPEM2, SPEM3, SPMIP2, SPSB2, SRP14, SRSF2, ST8SIA4, STAG3, STAT3, STAT5A, STMN1, STMN4, STRIP2, STX10, STX12, SULT6B1, SUMO3, SYNPR, SYT2, SYTL3, TANC1, TAS1R1, TBX6, TBXA2R, TEAD4, TEX14, TF, TFRC, THBS2, TM2D1, TMBIM6, TMC8, TMEM150C, TMEM179B, TMEM236, TMEM272, TMEM63A, TMEM9, TMPRSS12, TMUB2, TNFSF13B, TNFSF9, TNIP1, TNKS2, TOB1, TP53I11, TPH2, TPT1, TRAF5, TRARG1, TRIB2, TRIB3, TRIM59, TRIP4, TSSC4, TTC12, TTC14, TTC16, TTLL10, TTPA, TUBB, TUBB4A, TUFT1, TULP1, TYMS, UBA6, UBE2D2, UBE2J1, UBE2M, UBE2S, UBQLN4, UCK1, UNC119B, UNK, USP50, VAT1, VEGFA, VEGFB, VEZF1, VIRMA, VPS36, VSX2, WDR49, WDR74, WWP1, XPO1, YWHAZ, ZAP70, ZBTB10, ZBTB49, ZC3H11D, ZC3H12D, ZC3H7A, ZFP2, ZFP3, ZNF117, ZNF141, ZNF326, ZNF34, ZNF346, ZNF408, ZNF431, ZNF483, ZNF529, ZNF718, ZNF777, ZNF778, ZNF850, ZNF891, ZRANB2, ZSCAN5A
Column: mmc3.xlsx-ULNb_Day84-gene_name

Genes (174): ACP6, ADIPOR2, ADPRHL1, AGBL1, AK7, ALG6, ALPK3, ANXA3, ANXA4, ANXA5, ARK2C, ATG4C, ATP6V0D1, ATXN7, BMPR1A, CA8, CASZ1, CAVIN1, CCN1, CDH18, CFAP77, CHURC1-FNTB, CLIC4, COLQ, CORIN, CRISPLD1, CRK, CRY1, CSRP1, CUL3, DUSP4, EGR3, ELL2, ELOVL2, EPC2, EPS8, ETF1, ETV5, EZR, FAIM, FAM107B, FAM117A, FBLIM1, FBXO11, FBXO41, FDPS, FGD3, FOXO1, FRMD6, FRRS1L, FRS2, FYCO1, FZD6, GALNT12, GATAD2A, GNB1, GNL1, GPC4, GPR156, HEATR4, HHIPL1, HIVEP1, HIVEP3, HMGN5, HNRNPC, HOMER1, HPSE2, IFIT1, IL34, INTS6, INTS6L, IP6K1, KLF10, KLHL18, KLHL35, LAMB4, LAMP1, LASP1, LATS2, LETM2, LHX2, LMCD1, LMX1A, LNP1, LRRC20, LRSAM1, LUZP1, MAP3K14, MDFI, MERTK, MGAM, MIDEAS, MMAB, MSRB3, MT-ATP8, MVK, MXI1, MYL12B, NECTIN2, NIBAN1, NIPSNAP1, NR4A3, NT5C2, NXPH2, OSTF1, OTULINL, PALM2AKAP2, PARVA, PAX3, PDIA5, PER2, PLPP1, PPP1R12A, PPP1R16B, PPP4R2, PRMT3, PTPN1, PTPN14, RAP1A, RASSF8, RBMS1, RCOR1, RELB, RIPOR3, RNF24, RPS10-NUDT3, RSPO2, RTN4, SDC2, SEMA3E, SGMS2, SH3RF1, SHB, SIK2, SLC12A2, SLC15A2, SLC16A10, SLC6A15, SLIT3, SMIM47, SMURF2, SOS2, SPRED1, SPRED2, SPRY1, SPRY2, STK40, STPG1, SYN2, SYNJ2, TBX19, TCTN3, TDRKH, THBS1, TLE1, TLE4, TMEM45A, TPST2, TRAPPC11, TREH, TRIM66, TRMT2B, TSC22D2, TTC8, UBE2G1, UBE2N, UBL3, UBTD2, WASF1, WASL, ZFP2, ZFY, ZNF624, ZSWIM6
Column: mmc3.xlsx-NSC_Day14-gene_name

Genes (449): ABCG1, ACTB, ACTG1, ADAMTS1, AGBL3, AGMO, AGO3, AKAP13, AKAP17A, ALDOA, ALKBH5, ALPK1, AMFR, ANKRD40, ANP32E, ANTXR1, APH1B, APOL5, ARAP3, ARC, ARHGAP10, ARID2, ARL5C, ATF3, ATF4, ATG101, ATP1B2, ATP6V0A4, ATP6V1G2, AVIL, AZIN1, BBC3, BCL2L14, BEST1, BICD1, BIN2, BLOC1S2, BMPR1B, BPGM, BPNT2, BRD2, BST1, BTBD16, C1QTNF1, C1orf115, CABCOCO1, CACNA2D1, CALM3, CALR, CANX, CAPN5, CATSPERT, CCDC150, CCDC175, CCN1, CCND2, CCNT1, CD226, CD58, CD68, CD81, CDH8, CDHR5, CDKL1, CDKL4, CDKN1A, CDO1, CEMIP, CFAP251, CFAP44, CFAP70, CHMP2A, CHPT1, CIRBP, CITED2, CLU, COL28A1, COL4A5, COL5A1, CPLANE1, CRLF3, CRY1, CSNK2B, CSRP3, CTNNA1, CYB5R4, DACT1, DBR1, DCAF12, DCHS2, DCLRE1C, DDHD2, DDX3X, DDX5, DENND11, DENND1B, DENND2A, DHRS7B, DLL1, DNAJA2, DNAJB1, DNASE1L3, DPH6, DPYS, DRC9, DUSP1, ECT2L, EEF1A1, EEF2, EGR1, EIF1, EIF1AD, EIF4A1, EIF4A2, EIF4A3, EIF4B, EIF4H, ELAVL4, ELF1, ELFN1, ELOVL5, EMC10, ENPP6, EPHA10, EPM2A, ERBB4, ERCC8, ERMP1, ESR2, EVC2, EZR, FAM151B, FBXO22, FBXW12, FDXR, FEM1B, FKBP4, FKBP9, FLT1, FOS, FSIP2, FTH1, FTL, GADD45G, GALK1, GAPDH, GINS2, GINS3, GJB7, GLB1L2, GLRA1, GNL1, GPATCH2, GPC5, GPD2, GPR160, GPX3, GRHL2, GRIK4, GTPBP4, GUK1, H1-0, H1-10, H1-4, H2AZ1, H2BC5, H2BC6, HERPUD1, HEXIM1, HGD, HHLA1, HIGD1C, HK2, HNRNPAB, HSP90AB1, HSPA4, HSPA5, HSPA8, HSPA9, ICAM5, IER2, IFT52, IFTAP, IGSF9B, IL1RAPL2, IL5RA, IL7, IMPDH2, IMPG2, INSL6, IQANK1, IQCK, ISG20, ITGB4, JMJD6, JUN, JUNB, KCNG2, KCTD8, KIF25, KLF13, KLKB1, KLRG2, LAMB4, LBH, LMOD3, LRGUK, LRRC39, LRRC59, LRRC69, LRTM3, LUC7L3, LUZP1, LYPD1, LYPD6B, MAPK7, MAPRE1, MASP1, MCL1, MDM2, MECOM, MED6, MEF2D, MEPCE, MESD, METAP2, MGST2, MIDEAS, MKRN3, MNT, MOB2, MRFAP1L1, MRLN, MSH3, MTFR1, MTFR1L, NAIP, NAPA, NAPB, NCKAP5L, NDRG2, NDST4, NDUFB2, NECTIN1, NEK10, NEU1, NEUROD6, NEXN, NGDN, NGFR, NID2, NOP53, NOP58, NOP9, NOSTRIN, NPAS4, NPSR1, NR3C2, NT5E, NUCLEOLIN, NUDT9, OAT, OSBP, OSMR, OTULIN, OVCH1, P4HB, PARD3B, PARP12, PCDH1, PCDH8, PDHX, PDK1, PEG10, PER1, PFDN6, PGD, PHF11, PIGL, PIP5K1A, PJA1, PJA2, PKD2L2, PKM, PLAC8L1, PLEKHG7, PLK2, PLK3, PNP, POLR2A, POLR3D, POMP, PON1, POU6F2, PPP1R15A, PPP2CA, PRDM14, PRDX1, PRELID3A, PRELID3B, PRH1, PRKACA, PRKAR1A, PRMT8, PROX2, PRTG, PTPN3, PTPRU, PXDNL, PYGL, PYGO2, QPCTL, RAB11FIP5, RAB6B, RAD18, RAD54L, RBPMS2, RDH12, REC114, RHOB, RIPOR3, RLF, RLIM, RND1, RNF130, RNF24, RPH3A, RPL22, RPL3, RPL4, RPS11, RPS19BP1, RPS20, RPS5, RPS6KA3, RYR1, SALL1, SATL1, SCRN1, SCUBE2, SDE2, SDS, SEC61A1, SEMA7A, SERPINB1, SERPINE3, SGPP2, SH3GL3, SHB, SHH, SKP1, SLC16A3, SLC1A5, SLC23A1, SLC25A21, SLC25A31, SLC2A1, SLC2A3, SLC30A8, SLC39A7, SLC3A2, SLC45A2, SLC7A5, SLC9A1, SLC9C2, SLCO1A2, SLCO1B1, SMIM8, SMTN, SNCAIP, SNRNP40, SNRPN, SNX31, SPDYA, SPINT2, SPMIP6, SRSF2, SRSF7, ST14, STAG3, STK17A, STMN4, STOX1, STRAP, STX17, STXBP4, SULF1, SUMF1, SUSD5, SYF2, SYTL3, TEX14, TEX22, TFRC, TGFB2, TIGIT, TKTL1, TM7SF3, TM9SF2, TMA16, TMEM236, TMEM9, TNFRSF10B, TNFSF13B, TNXB, TOB1, TRAFD1, TREH, TRIM62, TRMT9B, TSLIG1, TSPYL2, TSPYL4, TTC14, TTPA, TUBB4A, TUBB4B, TWIST1, UBC, UCK1, UNC80, USP36, USP50, USPL1, VAMP1, VEGFA, VEZF1, VPS37A, VPS45, WDR45B, WDR46, WNT2B, XPO1, YBX1, YPEL5, YWHAH, ZBTB34, ZBTB8B, ZC3H12C, ZFP2, ZMYM3, ZMYM4, ZNF253, ZNF274, ZNF483, ZNF501, ZNF512, ZNF583, ZSCAN5A
Column: mmc3.xlsx-NSC_Day84-gene_name

Genes (344): AAMDC, ABCG1, ABRAXAS1, ABTB2, ACAA2, ACSL3, AKAP1, ALAS1, ALDOA, AMMECR1L, ANKDD1A, ANKRD40, ARC, ARCN1, ARHGEF26, ARID5A, ARMCX3, ASB10, ATAD5, ATF4, ATP1A1, ATP6V0A2, ATP6V1G2, ATPSCKMT, AZIN1, BAG5, BBC3, BCL2L14, BCL2L2-PABPN1, BEND4, BMPR1B, BPNT2, BRD2, BTG2, BUD31, C1orf198, C8orf44-SGK3, CALR, CAND1, CANX, CAPN5, CAPNS1, CASS4, CCDC38, CCNT1, CD58, CD81, CDC42BPG, CDC50A, CDH7, CDH8, CDHR5, CEBPG, CFAP20, CFAP69, CFAP70, CFAP92, CHMP2A, CIART, CIRBP, CMYA5, CNBP, CNPPD1, COL26A1, COL6A6, COTL1, CRLF3, CSDE1, CSTF3, DARS2, DDX6, DEPP1, DLL1, DPH6, DUSP1, DUSP10, DUSP7, DYNLL2, EAF1, EEF2, EFNA1, EFNB1, EGR1, EGR3, EHD1, EIF1, EIF1AD, EIF4A1, EIF4A2, EIF4A3, EIF4B, EIF4G2, EIF4H, EIF5, ELOVL6, ENPP6, ERRFI1, EZR, FAM199X, FAM216A, FAM53C, FBXO22, FBXO4, FCGRT, FEM1B, FEM1C, FHDC1, FKBP4, FOS, FSD2, FTH1, FTSJ3, GADD45GIP1, GALK1, GALNT6, GAPDH, GARIN1B, GARIN2, GEMIN2, GFPT2, GLUL, GNAT1, GNL1, GPATCH2, GPC5, GPR139, GPR160, GPR173, GSTO1, GTF2A1, H1-0, H1-2, H1-4, H2BC21, H2BC4, HBEGF, HERPUD1, HIGD1C, HMGA1, HNRNPAB, HSP90AB1, HSPA5, HSPA8, IER2, IFFO2, IGFBP4, IL1RAPL2, IL33, IMPDH2, JMJD6, JUN, JUNB, KCNJ4, KCNJ9, KIAA1191, KLF10, KPNA2, LAX1, LBH, LRFN1, LRGUK, LRRC37A3, LRRC39, LRRC42, LRRC69, LRRC75A, LSM12, LSM3, LUC7L3, MAPRE1, MARVELD2, MCAM, MEF2D, MEMO1, MEPCE, METTL6, MGAM, MGST1, MICB, MIDEAS, MINDY1, MKRN3, MLIP, MLX, MRAP, MSN, MTPN, MTRFR, MVD, MYL6, MYLK, NAAA, NAIP, NAP1L5, NDRG1, NDST4, NECTIN1, NEFH, NET1, NEU1, NFKBIE, NME5, NOXRED1, NPAS4, NQO1, NR1D1, NRAS, NT5DC2, NTAQ1, NUAK1, NUDT13, OLFM1, ORMDL3, OSMR, OVCH1, P4HA3, PACSIN1, PARP14, PDE6D, PDRG1, PEG10, PER1, PFN1, PHF12, PHYHIP, PIGL, PIM1, PIN4, PJA2, PKM, PLK3, PNP, POLR2A, POTEI, POU1F1, PPIF, PPP1R10, PPP1R15A, PPP1R1B, PPP2CA, PRDM4, PRDX1, PRELID3B, PRH1, PRMT2IP, PROZ, PSMC3, PTPRU, RAB3A, RAB6B, RABAC1, RARG, RASD1, RBM14, REC114, REM2, RLIM, RNF11, RNF115, RNF125, RNF152, RNF167, RNF19B, ROPN1L, RPGRIP1L, RPH3A, RPL22, RPL3, RPS19BP1, RPS9, RUNX1, SBSPON, SC5D, SGCE, SH2D2A, SKP1, SLC25A16, SLC2A1, SLC2A3, SLC5A3, SLCO1B1, SLITRK1, SLITRK2, SMAD3, SMIM28, SNX31, SPDYA, SPDYE10, SPMIP6, SPSB2, SRP68, ST7L, STMN1, SUMO3, SUSD5, SYT11, TBC1D31, TEX14, TFRC, TGFB2, TIMM10B, TMBIM6, TMUB1, TMUB2, TNFSF9, TPI1, TPMT, TRARG1, TRIP4, TSSC4, TTC14, TUBB4A, TUBD1, TUFT1, UCK2, UNK, VAT1, VAV3, VCPIP1, VEGFA, VEZF1, VPS45, WDR19, WDR37, WDR74, YBX1, YIPF7, YPEL5, YWHAZ, ZAP70, ZBTB21, ZBTB6, ZFP2, ZKSCAN8, ZMPSTE24, ZNF117, ZNF141, ZNF384, ZNF468, ZNF529, ZNF559-ZNF177, ZNF607, ZNF626, ZNF718
Column: mmc3.xlsx-LLNa_Day84-gene_name

Genes (24): CFAP77, COLEC12, CORIN, DLG2, ENOX1, EPHA7, FSTL5, GLIS3, LHX2, LMX1A, LRRTM4, MECOM, NOL4, PAX3, PGM5, PPP2R2B, SAMD5, SORCS2, SULF1, TENM3, TRABD2B, TRPC4, WNT4, ZIC1
Column: mmc3.xlsx-LLNb_Day14-gene_name

Genes (359): ABCA6, ABHD18, ABRAXAS1, ACSL3, ACSM6, ACTB, ADAM20, AK5, ALAS1, ALDOA, ALDOC, ALKBH5, ALKBH6, AMOTL2, AQP7B, ARC, ARSG, ATF3, ATF4, ATP1A1, ATP6V1G2, ATPSCKMT, AZIN1, B3GLCT, BMPR1B, BOLA1, BPGM, BPNT2, BRD2, BTG2, BUD31, C1QTNF1, C1orf174, C1orf216, C8orf88, CA11, CALR, CANX, CAPN5, CAPN6, CCDC163, CCN1, CD81, CDC42BPG, CDH7, CDH8, CENPM, CFAP20, CFAP70, CFAP92, CHMP2A, CHST11, CIP2A, CIRBP, CLIP3, CLMB, COL9A3, COPG2, CRACDL, CRLF3, CTNNAL1, CTSF, CYB5R4, CYCS, CYTH4, CZIB, DARS2, DDX6, DHRS2, DIPK2B, DLL1, DNAJA1, DRC11L, DUSP1, ECT2L, EEF1A1, EEF2, EFNB3, EGR1, EGR2, EGR3, EHD1, EIF1, EIF4A1, EIF4A2, EIF4A3, EIF4B, EIF4H, EIF5, ELF1, ELF4, ELOVL5, ELOVL6, EML5, EPB41L4B, EPGN, EPOR, ERBB4, ERRFI1, EZR, FAM162B, FAM199X, FAM227B, FAM53C, FBRS, FBXO4, FBXW12, FCGRT, FDFT1, FEM1B, FKBP4, FNDC7, FOS, FOSB, FTH1, FTSJ3, GABRA4, GADD45GIP1, GAL3ST3, GALK1, GALNT6, GAPDH, GARIN1B, GDF9, GLRA1, GLRX3, GLUL, GNL1, GPC5, GPR160, GRK7, H1-0, H2AC8, H2AZ1, H2BC21, HBEGF, HBM, HEBP2, HERPUD1, HEXIM1, HIPK1, HMGA1, HMGCR, HMGCS1, HNRNPA1, HNRNPL, HNRNPUL2, HPCA, HSD17B3, HSP90AB1, HSPA5, HSPA8, IDH3B, IDI1, IER2, IGFBP4, ING1, IQCN, ITGB4, ITIH4, JMJD6, JUN, JUNB, KIAA1191, KLHL11, KPNA2, LAG3, LAPTM4B, LBH, LDHAL6A, LILRA6, LIPC, LMOD1, LRRC34, LRRC39, LRRC43, LRRC55, LRRC69, LTK, MAN2A1, MAP1A, MAP1B, MAPK7, MAPRE1, MARVELD2, MCL1, MED26, MEF2D, MEMO1, METTL1, METTL9, MGAM, MICB, MIDEAS, MINDY1, MIPEP, MKRN3, MMACHC, MRPL39, MSMO1, MSN, MT-CYB, MT-ND5, MTFR1L, MTPN, MVD, NAAA, NDST4, NEBL, NEFH, NEU1, NFE2L1, NFKBIE, NOP9, NOXRED1, NRP2, NUCLEOLIN, NUP42, NXPH4, OVCH1, PDCL, PDE6D, PDGFRL, PDRG1, PEG10, PER1, PFN1, PGRMC1, PHB2, PHF12, PHYKPL, PIH1D2, PIK3CD, PILRA, PKM, PLAC8L1, PLD5, PLEKHN1, PLS1, PNP, POMC, POMT2, POTEI, POU1F1, PPIF, PPP1R10, PPP1R1B, PPP1R35, PPP2CA, PRDX1, PRDX2, PRELID3B, PRKCB, PRODH2, PRRT1, PSMC5, PTH2, PTMS, QNG1, RAB3A, RAD51, RASD1, RBM44, REM2, RFPL2, RHOB, RLIM, RNF167, RNF170, RPL26L1, RPL3, RPL4, RPS11, RPS19BP1, RPS5, RPS9, RS1, RSPH6A, RUBCNL, SALL2, SBDS, SBSPON, SC5D, SCRN1, SDC1, SELPLG, SESN2, SH2D1B, SHB, SIRAL1, SKP1, SLC22A11, SLC25A16, SLC25A3, SLC25A31, SLC25A33, SLC2A1, SLC2A3, SLC38A2, SLC5A3, SLC9A6, SLCO1A2, SLITRK1, SMIM12, SMPX, SNIP1, SNX31, SPATA4, SPDYA, SRSF7, ST14, STARD7, STMN1, STMN4, SYF2, SYT11, SYTL3, SZRD1, TAS1R1, TBC1D31, TFCP2, TFRC, THBS2, TIMM10B, TM4SF20, TMBIM6, TMC5, TMED7, TMEM107, TOB1, TPI1, TRARG1, TRHDE, TRIB2, TSSC4, TTC14, TUBB4A, UBE2M, UBXN8, VEGFA, WDR46, WDR74, WDR89, XPNPEP3, YBX1, YPEL5, YWHAZ, ZBTB10, ZBTB6, ZNF384, ZNF408, ZNF436, ZNF512, ZNF529, ZNF559-ZNF177, ZNF585B, ZNF626, ZNF891, ZSCAN5A
Column: mmc3.xlsx-LLNb_Day84-gene_name

Paper: PMC11411306 (part 1 of 2)
